Paper: PMC10319845 (part 2 of 8)
Gene lists read by software from the paper's tables and supplementary files (Rummagene). Names were converted to human gene symbols, whatever the organism studied; row order is not kept.

Column: mmc2.xlsx-GeneLists_231_PROMOTER-NFKB_Union
Genes (1292): FOS ARSG CNOT9 DCLK1 WDR4 IRF2BP2 USP12 NECAP2 IRF2 TMEM95 FDXR SSBP4 LDLR RPS27A ROBO4 CDK17 POLR1F USP45 DLX2 UPP1 JAGN1 ZBTB7B TMEM63B ZNF3 WWC1 NDUFA7 PAXX CGAS KRTAP3-2 CYFIP1 TMEM265 NOTCH2 ACSS1 DMXL2 EDN2 PLA2G4F BMAL2 GSTP1 MAPK14 SAMD14 CD7 FTH1 CFAP298-TCP10L FAM124A CXCL3 ESRRA LRRIQ1 TAP1 MICOS10 DTNA MTMR14 BHLHE40 ARHGAP39 MMD AIFM3 PLAC8 RP1L1 GABRR3 RPS2 METTL21A C3orf18 PSMB9 ZNF658 TIFA GPR176 ZNF763 ART4 FANCI MCFD2 CSF1 PRELID1 PTGER4 ICAM1 IMMP2L KBTBD7 RXFP3 DNAH1 SKIDA1 KLHL21 FSCN1 TRIB3 EBI3 PRRT4 UBB IMP4 F2RL3 AVPR2 TMEM98 KLF12 RBM27 RFXANK FBLN2 TMEM278 ARID2 CCDC92 ZC3H12D ESPL1 MLLT6 POLRMT TJP3 CCDC3 USP11 ERVV-1 LZIC SNAP23 CCDC191 SMURF2 RHD EMSY FOXP1 FMNL3 CRYM CCDC159 TANK ZNF664 KRTAP4-11 RHOV USP49 MTX1 NUP153 POMK KCNJ13 ZNF106 MITD1 SLC1A5 CFAP418 MICAL2 SLC43A3 ERN1 TSPAN19 ZFP91 NDUFA6 TRAF2 PRR14 TTC28 BNIP1 CFB NOTCH2NLA ACBD4 SNAPC4 CTBP1 SHH PDGFA LARP6 PXK ZNF221 SPATC1 TRIP4 ABI1 SEMA4C TRARG1 NAA38 TGIF2 IPCEF1 ZNF678 SMPD1 RAB3A SENP3 NOL3 NDNF MRPL34 NBDY SELENOM ZBTB4 LACC1 FOXA1 CXCL8 KLHL5 NDUFB7 SLC35H1 SWAP70 MASTL APBB2 DOC2A SUN2 KLHL25 REL C5orf15 PTK6 DHRS7B RPL39L KCNS1 YME1L1 CYREN ZNF362 ADAMDEC1 RBMXL1 CDC27 DDX31 TACSTD2 B2M ECE1 CEND1 ATXN2L KMT2E MAML2 LDB1 MPDU1 HNRNPA1 H1-4 MAZ ZNF267 STX11 MAN2B1 MID1IP1 BBC3 NAA50 SIRT4 SFR1 C12orf57 HPF1 NFKB2 CYC1 PDGFRA GTF3C4 RNF207 OLA1 CTSC MT2A PHF21A MGLL MTR TLCD1 RAB42 EMC8 KBTBD2 AKAP11 PARK7 FAM89B EIF2S3 EMC7 ZC3H12A PARP8 ZNF436 UBA52 SLC25A48 HIP1 INTS3 GPR137 JADE2 IQCC KLHL22 SERPINH1 SEC16A ZNF595 GRN HMGA2 COQ8B CLK4 GPR37L1 TMPO PCDHGB2 PRRC2C ARL6IP5 CAST MRPL54 TGIF2-RAB5IF SLC35E1 ATP2C1 CTDSPL MT1B MRPL14 DRAP1 DUT FBXO32 GPRIN1 IL7 MSANTD3 WDR11 NFKB1 UST SF3B1 HSPE1-MOB4 LIPT1 VEGFA NANOS3 STING1 LAMC2 LIF PDZK1IP1 TLR2 RHBDL2 WNK3 GGT5 IFITM10 IFIH1 VGLL4 ATP6V0A2 TRIB1 SAA2 GPX1 EHD4 PTPRM SGO1 HEMK1 HSPG2 SMIM29 FLOT1 SAT1 BCL11A ENKUR LOXL2 CDKL5 FBXO46 SLC26A8 ZNRF1 FCHSD2 RHOF PHLDA2 SYNPO MPRIP NFIC SPAG9 SPATA21 TMEM50A FUT4 AKR1B15 ZNF641 EML2 RAB5IF PCLAF TPM4 DUSP8 MAP3K11 NEURL3 EZH1 MN1 DUSP4 MAP3K8 SMG1 TUT1 SMG7 BIRC2 CRLF2 ETV7 P2RY11 SPNS2 PCNX3 IL6 TESK2 NAMPT CIRBP SCAF1 PATL1 SPSB1 ZNF33A BAZ1A NOTCH2NLR ASB9 NFXL1 SMG9 ZHX2 TTC6 TNIP1 NUAK1 ELMO2 TNNC1 DEPP1 CD74 CCN5 NFKBIB RRAD YIPF3 RAB35 TRIM25 USP3 C2CD2 NSA2 TGFB2 ADAM8 LPXN CATSPERQ PEMT QSER1 CCND1 HES1 SCAMP3 KMT2C NAB1 HS6ST1 S100A6 CDH13 CPNE9 VEZF1 ABCF1 ALAS1 PDLIM2 P4HA1 PLA2G4C TFPI2 ATP5IF1 ADAMTS9 COL3A1 IER5L TCF7L1 CP RUSC1 NXT1 PHLDB1 SSTR2 CALR APLF NUAK2 KDM6B LRRC58 YTHDF3 STIM2 RBX1 ITPKC EDC4 CTSS ALKAL2 NOTCH2NLB IL40 CLTC SLC37A4 SLC25A23 PIK3IP1 ERAP1 ADRB2 GPBP1 DNAJC10 CD82 ZMIZ1 HLA-DRB5 INF2 MYADM DPP3 ZMYND15 CLIC6 METTL2B BMP2K MAD2L1BP SLC36A4 TPT1 ZBTB11 DUS1L GLRX5 NINJ1 TTC23L ALPK1 PHLDA1 CFAP54 ODAD1 RPS28 INPP5E ZNF664-RFLNA PBRM1 CD276 IFNAR1 RFX5 LMNB2 MMP9 PPARGC1A RNF126 ABHD8 NEURL1 SEPTIN8 UQCRC2 AXL INIP MTURN DIXDC1 PAWR DIAPH3 ATP5MC1 KRTAP4-8 EPN1 TPSAB1 DARS1 RASSF4 LGALS1 SIGIRR EEF1A1 BCL11B ITSN2 POLR1C AMZ1 TAF13 HACD2 PRSS50 NEDD4L H2BC21 TNFRSF4 TCEA2 KLHL36 EHBP1L1 ARL4A ZC3H11A UBQLN4 HSPD1 AGBL5 H1-10 PPP1R15A SLC1A3 ELL2 POLM KYAT3 FBRS POGLUT1 CKAP4 FAM111A BEND6 TAPBP MUC2 MYBPC2 ACOX2 NOCT ANKRD46 FLII PKM PLIN2 IPPK ZC3H12C EPHA2 FBXL6 GAS6 BRAF XAF1 GNG8 TCTN1 LSS PKNOX1 CFAP52 CLHC1 PPP1R18 TRAF1 ZNF140 LRCH3 NDUFS7 WRAP53 AKR1B1 ATP11C PDE6D IRF1 TFAP2A PLA2G6 RIOK1 RNLS TRAF3 ATP5ME KYNU LACTB TPP1 ZFP36L1 TFDP1 EPB41L1 NFIX AIM2 VSIG10L ANXA8L1 AKNA AGAP3 S100A10 ZBTB21 HCST SLC8B1 NR1D2 CCN2 CHMP4B SYS1 HYAL3 PRDM8 MARCKSL1 NRM CSRP2 CLIC3 STAT6 TMTC2 LHFPL6 UXS1 MARF1 NOP53 PPAT DDX39A HNRNPU SLC38A5 TNFRSF6B BNIP3 CBX5 CXXC4 ARL14EP GADD45A NSFL1C SIRT2 ARPC5 RGS10 MIOS TMEM248 CORO1C ZFP36 N4BP3 NDRG1 ASMTL VAV1 NFAT5 GET3 BHLHE41 EIF1 MYL5 BIN3 LIPJ ATAD2B FRAT1 OPTN BORCS8-MEF2B VRK1 EMC9 FOSL2 SKP1 NPRL2 NHERF2 COX4I1 CXXC5 EXTL2 UBN2 NEMP2 PLCE1 AMHR2 LSM14B HIVEP2 AZIN1 WDTC1 MEIS1 HHAT PIM3 CIP2A CXCL16 HROB AP4E1 IZUMO1 PCDHGA4 NKPD1 ABTB2 UPK3A C4BPB STRN KLC1 TMEM69 MZF1 CXCL2 CPED1 C6orf62 SLC52A2 ZNF566 ZFPM1 CASC3 CDC20B CEP192 C1D CBLL1 DIABLO BTN2A2 ELFN2 APBA3 RAB24 ARRB1 PNRC1 ALG6 COMMD3-BMI1 KLHL30 MEPE CIMIP5 TP53 SLC35G6 GNA13 SH2B3 RMP64 BACC1 KLF10 C11orf68 TOP2B BCL9L SGSH ANTXR2 CYB561D2 TRIM41 ZFAND3 RHEX CYTH2 H4C11 LY6K PEX7 PTP4A2 PRMT1 IL6ST GADD45B PDZD7 CCDC93 PER1 DOC2B PPID GTPBP2 S100A4 CDK6 CS RIN1 H3-3B CLGN NOLC1 GATAD2B PDE4A C2CD4D LGALSL GNB1 BTN3A2 SBNO2 HARBI1 NFKBIE CA11 RTN4 CCR10 ABCC4 FAT4 USP36 RIPK2 HLA-A C16orf46 PLLP ORAI1 ACBD5 PAN2 TSGA10 ELF4 NFE2L3 PSME2 ARHGAP24 RAP2C SPPL2A KLHDC9 TNF TRIR PLAU MAP2K3 PRDM11 ZC2HC1C CPXM1 STAT5A PRICKLE3 TFF1 ADGRA3 UBA3 PARP10 CITED2 MAGOHB BORCS8 H2AC21 NRARP DYNLT3 MARCKS VPS37B PNMA8B CLIC4 GRAMD1A PKN1 RNF213 SEC24A CRY2 PI4KB DNAAF2 GLCE SEC23B COMMD3 CCDC122 FAM110A RAB22A RAPH1 MAP4K4 VSTM2L NR3C2 TMEM151B PPP1R15B PRR29 DHPS ZMIZ2 MXRA8 BICC1 CCDC102A MED18 TRAPPC10 IKBKE ENO3 CHD4 HLA-B CST1 UMPS YEATS4 ARHGAP12 PAICS PTPN6 VPS28 SEMA3G CBR3 TIAM2 CCNG1 TIMM17B EGR1 LAMB3 AGPAT3 HMGXB4 ATP23 NOTCH2NLC ZNF366 RRAS NT5C SLC26A1 RNF31 ANP32A PLEKHA1 APCDD1L RELA HDGF UBE2H CNN3 SOX15 TPPP3 LGALS3 RAB27A TBL1XR1 FXN EDEM3 FDPS GFM2 THBS1 RFX2 ZNF565 PTMA OAS3 CRAMP1 DRAM1 BHLHA9 WDR48 DGAT2 RRP8 ACYP1 EIF4A2 LAMTOR2 IRF2BPL PTX3 LIX1L MCM7 PLCD3 POLR2J2 ZSWIM4 RBPJ IER3 TBC1D10A TTYH1 SLC31A2 ZNF697 ASGR1 SLC9A8 GPATCH2L RAB29 MICOS10-NBL1 LRP4 DIPK1A VIM HILPDA RCOR3 CCDC9B NRAS SHISAL1 SH3BGRL3 CTC1 DDAH1 TRIB2 USP37 TPMT SYT1 CABIN1 TICAM1 HLA-C TNFSF13 RPP40 CLDN4 TMEM171 AP1AR RGL1 GTF2IRD2 PBX2 PPIF PLPP4 PITPNB CHD3 DNAJC8 SLC52A1 CACHD1 BMI1 OGDH FURIN TJAP1 MYH9 LTB MLLT3 BRD2 SLMAP NFE2L2 TRIM2 ICAM2 RNF220 NBN NAA80 C1S PARP12 CFAP91 NAP1L1 MCCC2 ELF3 FBXO48 PRRT2 KCNK9 TP53BP2 ACSL1 SIN3A AHNAK RTN4RL2 GCA PRKCE DENND4A ATP6V1A BCL3 WDR73 RWDD2B NIBAN1 MUC22 FCHO1 SMARCC2 KDM1B IGDCC4 C3 GRINA SRGAP3 H2AC20 NDE1 TRPV3 GPBP1L1 TAGLN2 SMARCA2 WDR74 KCNQ4 AMER1 TYK2 SAA1 JUNB MRPL30 SDR16C5 POLR2A CD58 TTC32 FKBP2 CCNL1 H4C16 CYLD TLN1 WDR38 ZBTB14 IFT140 EVC PDCD5 CDV3 B4GALT5 ECT2 WAC HNRNPL ZFP36L2 AP4M1 SCN4A ATG16L2 THBS3 SLC16A6 HIVEP1 IKZF3 EPB41L2 SLC30A7 HSPE1 DOT1L LYL1 ZNF827 TAPBPL ZNF688 PTPRU TRAF4 RNASET2 FAM186A ILK WDR83OS CSF2RA FZD9 APOBEC3B TCF7L2 MAP4K2 PAGR1 ME1 GH1 FMNL1 ARPC1B ANKRD29 PCDHGA5 PQBP1 DLD CASP10 DCAF8 COPS7B KCNN3 CAMK1D MAN2C1 CLN5 KLF11 INHBC STAP2 PIEZO1 GORAB STAT1 STARD13 ZBTB22 MAK CFLAR RNF150 MRPS33 BTBD19 SLC41A2 SLC25A22 PLEKHG3 APEH SPOP MLKL PTPN3 PCDH1 STARD10 CFAP298 POLR2L PFN1 ZNF605 FNDC3B FOXP4 SPATS2 MUC1 ZNF639 MAGI1 SLC75A1 BCL7A CHD2 RPEL1 RHBDF2 TNFRSF9 SLC13A3 SDC4 MIEF2 COX18 PGPEP1 CCN1 BIRC3 GALNT18 MRPS9 VMA22 NFKBIA STXBP3 RELB NDUFAF4 YJU2 APOLD1 PAK4 MAMLD1 TRIM47 NMB MVK DST FAM167A IRF7 MED27 DDA1 PPP2R2A LRP2 COTL1 TSPAN4 CCDC97 SLC26A11 HAS1 NMNAT1 ANP32E JUN G3BP1 SLC25A12 TSG101 DYNLT4 PSAPL1 CEP135 GTF2IRD2B GATAD2A PDZD2 CDKN1A TTC27 INO80C NFKBIZ NOC3L SS18 HSPA4L CDK8 CEMIP ZNF718 TSPAN15 LIMD2 TMC1 ANXA2 TMEM132A DTX2 MYBPC3 RNF217 CCDC28B SIAH1 ZNF670 AMACR H2BC5 ASB5 CNOT12 PAK1 KCNN1 ZBTB10 LPP CDK12 ZNRD2 ZBTB25 SAA2-SAA4 CELSR3 ATXN1 LRRC49 PGBD4 SHC3 MMP1 MESP2 MARVELD1 TROAP B3GNT7 RIGI CEP83 EFEMP2 KLHL32 R3HDM2 AMTN PPP5C DPEP2 GNA15 WWC3 KCNN4 RIPOR3 CHST15 COL12A1 EPB41L4B HMGB2 ATG13 THOC1 CREB1 EIF5A TMEM247 S100A5 WNK1 IFNGR2 QTRT2 MT1F PFAS DENND2A CRB3 KANSL1L PANO1 IL15 MAFF ZBED6 PTPN2 TMPRSS9 PHF10 TBC1D12 CREB3 NEK6 CDK3 MAFA TM4SF19 CCDC107 NEK8 MEIOSIN AJUBA DENND3 SRCIN1 BCR ZBTB26 COL7A1 ASH1L CXCL1 ARF3 SMURF1 S100A3 ZFHX2 TRIM8 CXCL14 TNFRSF10B SFXN3 FARSA ZNF43 RSRP1 TFE3 TEDC1 EPB41 IL23A TNFAIP3 SLC3A2 LIMK2 PLAAT2 CDC37 BID CXorf38 NDRG2 SLC17A9 TAF4B FLNA ZBTB1 TINAGL1 GPATCH4 MPND MMAB CKM MAP4 GEM DZIP3 RNASEK NFE2L1 SHCBP1L OVCA2 IL32 RPL10 RNF151 SEMA3B PIGA ANKLE2 CRIP1 WNT10B ARHGAP22 LRP12 EMP3 KCTD11 CD83 CANT1 TMEM205 EVC2 SCN11A CNTNAP1 NHS MLLT10 NT5M HBS1L STX8 PANX1 ARHGEF40 NRXN2 BCOR CYB561 DHX30 MEIS2 PPP1R14D H2AJ NFKBID CAGE1 FST CLEC2B OPA3 PRKCD FOXO6 ZPBP2 VASN SUCLG1 TCEAL1 RASA2 C19orf33 GPR162 FAM20C GNL3 TIPE1 TRIM55 MAP3K5 BAD SHMT2 ANKRD33B WDR83 ZNF146 PFKL SETD5 H6PD BPHL NNMT NCAN WDR89 GKN1 QKI

Column: mmc2.xlsx-GeneLists_149_GENEBINDING-1163
Genes (928): CEBPA BAHCC1 FBXL16 TMEM59L SYK FGF18 FLRT2 EGFL7 GNAO1 FARP1 CYP26B1 ATP8B2 OPRL1 SKIL METRNL SOX14 ENTREP2 ZSWIM5 ZFPM2 DOCK8 RAB6C TAL1 ATF3 SORL1 DRAXIN GRIN1 CDH6 TNFRSF13C SLC38A8 EVL CHCHD7 RHBDL3 GH1 KLHL22 EGR4 EMX2 MAPK4 TESC UNCX SLC24A3 SPON2 EPHA8 NELL1 MYRIP FEZF1 GSE1 ZNF831 SHE CDH8 DBN1 GPR78 OLFM1 ELOVL2 ARID3C GALNT16 OTOP3 MKX CDH4 LMF1 LRRC73 COL27A1 LPL NKX2-1 PLEKHD1 RTN4RL1 ATP1B2 RNF144A MYO3A VSTM2A P3H3 AQP10 MDGA2 COLEC12 PDGFA CTXND1 LCN6 LHX3 DHH ZDHHC11B CRACR2B RPL22 PDE10A CPLX1 KASH5 RTN4RL2 FAM78A ELMO1 VIPR2 ADAMTS14 TRPM5 AGAP2 LRRC71 PPP2R2C CACNA2D2 ISLR2 MYT1 KIRREL2 KCNK13 CASKIN1 CERS1 LCN10 GJB2 CNTN2 TMEM178B GPC4 EEF1A2 GDF7 TTF1 RASSF5 PPARGC1A DKKL1 FGF13 ARHGEF1 AFF2 TEAD2 KCNK12 GARIN5A TLE2 CHST1 RFX4 CXCR4 ADGRB1 CUX2 RNF220 CYP26A1 KCNK10 NEURL1B TMEM121B SLC16A6 SRGAP2C SLC43A1 EBF3 PYGM ZNF423 NPAS3 TRIM67 FLT1 CITED1 GLUL LHX6 DACT3 CMPK2 FIBCD1 SLC30A2 JPH3 PIP5K1B ADRA1D ADAM33 DLGAP3 LARGE2 NGB LRP2 KCNT1 NTSR1 CKB AZU1 PVALB CFAP77 SYT6 ADCY9 PRRT4 KANK1 CPZ EXOC3L4 PAX7 A4GALT IGDCC4 EN2 NKAIN1 PDE4A GDF1 CDC27 BCL11A SRRM3 PEAR1 CDHR1 COL2A1 RGS19 SFRP2 CREB3L1 PRKAG2 NGFR COMMD3-BMI1 FOXA2 CR2 CASZ1 C3orf70 EMILIN2 NPTX1 CBFA2T3 SOX2 BICDL2 TFAP2E MACROD1 R3HDM4 ISM2 MYCN LRP1 BARHL2 FGFR2 GRIK4 PPIB ICOSLG CACNB4 DNAJC22 GRTP1 CACNG2 PAK1 SLC29A4 GFRA1 MAP2K7 NDRG4 DIPK1C MINAR1 GRIN2C MSANTD2 ELANE LRRC26 PGR RRAGD MAPK8IP2 GFY PRAC2 ARX DLL4 ARMH4 NUDT4B PRTN3 TNXB NOTUM EYA2 CHRD RSPO1 TPSG1 GOLGA6L10 INS-IGF2 F10 FOXD4L1 KDELR1 SUSD4 MMP25 WNT7A SNX22 TDRD10 WNT4 IL17RD PDE5A PELI2 CDH23 GRB10 GRIN3B SAMD11 MISP3 LBX1 FGFR1 ADGRL1 POU3F3 ARNT2 SNAPC2 HOXB8 SBSPON TTBK1 FGF8 IGFBP5 AIF1L RAD21L1 C17orf100 ERCC6L2 SYT2 LINGO1 RGMA PLEKHG5 PRDM16 ZFPM1 KANK3 PDX1 CAPN15 THBS3 SLC15A1 ELFN1 PDE9A AQP5 EFHD1 LDLRAD4 C1QTNF4 GNAS ASXL3 FSTL4 PLXNA4 HOXB5 NCKAP5 CCDC177 ADGRL2 ANKRD63 FOXL2 VSX2 IGF2BP1 CELF2 CD1D SYMPK ZBTB7A ATP8B1 BEGAIN SYPL2 TPPP APCDD1 EBF2 NKAIN4 CYP26C1 ESR1 HOXB4 MYOCD FNDC5 KCP EMC10 KCNN1 ARHGEF7 PTPRN2 LHX2 SPNS2 RNF157 SRGAP2B CBX2 CNPY1 REEP1 BACH2 SP9 PREX1 MDK SLC24A4 NALF1 EZH2 EFNA3 MAF NEURL1 JAG2 KRTAP10-6 ST6GAL2 RAI2 CHRND TUBB4A PLXDC2 OTOP2 ADAMTS7 POU3F1 ATOH8 LBH B4GALNT2 FAM131B TNFRSF18 FOXL2NB FGF9 EGR3 NTN1 DUSP8 PTH1R C4orf50 PDE3B SLC6A20 ALX4 ROBO2 SMIM24 TMEM163 TTLL6 WNT6 SRPK2 IQSEC1 LIMS2 IGF2 HS6ST3 DUSP9 NRXN2 IKZF1 TCF7L1 ADCY5 WNT1 MATK TMEM210 SMO CCND2 HMX3 TJAP1 TRANK1 DPYSL2 TMEM121 DENND2A SAMD14 GATA4 MAPT PAQR5 FOXA3 BTNL9 KCNH3 PLCB2 NEUROG3 C11orf96 HES5 PRKAA2 EGR2 UNC5A RUNX1T1 PRRX2 EPB41L4A ATP8A2 SSTR2 WRAP73 NKAIN2 PTPRD SYT7 GADD45G FEV TP73 KIF26B TMEM74B ZIC2 INSM1 ZNF623 SLC32A1 LSP1 LGI2 GRM8 SHISA8 NPPB SGCZ NEUROD1 GPR153 GABBR2 MAFA DNMT3L SCARF2 NUDT4 ZBTB16 KCNN2 LGR5 EDA ZBTB10 AMPH HOXB9 BMI1 HUNK PTPN21 SPOCK2 BARX2 DGKZ NSG1 BMP7 NTNG2 PAX2 CRHR1 SCGB3A1 FAM43A TRAF5 KCNMA1 MEST FGF19 GRM4 TBC1D16 GJB6 ATP8B3 ZFYVE28 WSCD1 ERG NPW NRG2 FAM181B LYPD1 EPHA10 WSCD2 FAM78B HAND1 BCAN BATF3 RPS6KA2 SEMA5B FOXD4 RNF152 COL15A1 MAD2L2 COMP HTRA3 NEUROG1 CDH22 PGBD5 NKX2-5 OPRD1 DLGAP1 OGFR FOXI3 LMO1 SLC8A3 DBH RBFOX3 WNK2 LKAAEAR1 AXIN2 DEGS2 DAB1 PTH2 CYS1 PTCHD1 RNF182 CRLF1 SARDH HES3 CHMP6 SLC30A3 CFAP92 CECR2 KLF14 BMERB1 CTNNA2 ADAMTSL2 CBX4 IQUB RHOU SLC9A3 RPS6KC1 ANK1 BARX1 TSPEAR PAX5 ENTREP1 CBX8 AMER3 PLEKHA7 OLIG1 GPR12 CFAP99 RASGRP2 TPSD1 NOC2L DGKG GPR162 SORBS3 MNX1 ARHGAP23 MN1 EPB41L3 POU3F2 MEIS3 CXXC5 AMER2 EPHB3 VWA5B2 SOX21 CACNA1G NAT16 INSYN1 ESAM FOXO6 MSX1 CRABP1 ONECUT3 MUC1 RPS15 GATA5 PAX6 CMTM8 MAN1C1 SYNDIG1L DIRAS1 GCGR RIMS4 HVCN1 C14orf180 HCK C1QL2 FLT4 TCHH PCSK5 C19orf25 SMIM32 ALOX5 VWF SLC8A2 NES SH2D3C IGSF21 ADAMTS1 WDR86 HOXB7 LHX5 GGTA1 LRRC32 HIC1 ZBTB7C MYRF SMAD6 LHX4 NRCAM YIPF3 PNPLA2 FOXP2 HES2 MED31 NEO1 IGFBP3 NDUFA5 LRFN5 SKAP1 SPTB TMEM200C DSCAML1 CHDH ASRGL1 CELF4 CFAP61 WNT11 APCDD1L MECOM NAV1 BMP6 SLC60A1 COPE SLC1A2 MYOM2 LAD1 SVEP1 IQSEC2 SNCB TC2N GSC PABPN1L GLI4 VSNL1 TTLL9 PPM1E EMX1 GSX2 FOXN4 HAND2 NCAM1 PRSS56 NRN1 MACROH2A2 ID2 PIANP SCNN1G PRTG CACNA1H SCRT1 XKR7 IL17RB PDGFRA TGFBR3L CDO1 ABR SOX3 VAT1L HOXB3 GJA3 APC2 KANK4 FSCN2 RORA NEUROD2 KCNJ5 UNC5B KCNQ3 INHBB CADM1 B4GALNT3 RBM20 HOXB2 EBF4 SLC18A2 FDXR TUBB2B KLRG2 KCNQ2 DPYSL5 KCNA7 IGFBP2 KCNH2 ZNF521 COL9A3 RRAD BLACAT1 EFNA2 MROH5 LRRC10B THPO ZNF503 HOXB13 EHBP1 ACHE FOXB1 SALL4 TBX1 AFF3 SLC38A12 ALDH1A3 MERTK PRDM12 C2CD4C TRIM46 LAMC3 SPON1 CNTNAP3B TMEM151B MGAT3 LAMA1 PIK3CD HSPA12A ADAMTS8 GAREM2 FAM120B SSTR5 SV2B ZNF467 KCNB1 CHD5 BARHL1 HELT GAS2 CNR1 KDM5A NPAS1 SOX8 PROM1 MACF1 CADM4 GRIN2D NXPH4 STUM KCNK15 ADAMTS5 SOX18 GNAL MPPED2 PLAG1 SHH HOXB6 CDC42EP5 BMPER MAEL SPATA20 PSD2 GATA3 GDF6 LRRFIP1 GPR137 FGF14 NPR3 NFKBIE GABRD NOTO TAMALIN KISS1R CALY EPHA7 PANK4 SFRP5 CDK5R2 PNMA2 TPBGL IGF2BP3 GAL SREBF2 CACNA1C TMOD1 EPOP IGDCC3 TNNI1 SLC26A1 LRP4 CBS ITGA11 FGFR3 DPH1 CYP7B1 HCN4 DLX3 DUSP15 FOXC1 ESPN KIF1A SLIT1 IHH LOC102723996 MLXIPL CD4 PLXND1 CHURC1-FNTB PRAC1 RASGRF1 B4GALNT4 PROX1 ACAN PPP1R9B PKDCC IRX4 UNC13A STXBP6 MSI1 CATSPERZ CACNG4 PKNOX2 SATB1 COMMD3 PRR35 CCM2L PDZD4 LRP3 VAX1 ACSS1 DLL1 TP53I11 TRMT9B AQP2 FMN2 DAPK1 NLRP6 RBPMS2 OVOL1 NHLH2 PARD6G FOXB2 FAM43B TSPAN9 SEC14L5 NOL4L SEMA6A ALOX15 CGNL1 ILDR2 GFRA2 XKR4 GBX1 RAX HNF1B PHACTR1 PCDH1 HAPLN2 CHRNA4 KCND3 DAB2IP SLC48A1 GOLGA6L9 SESN3 PHF21B RAB15 RTN1 HRH3 HMX2 OTX1 LMX1B FGF3 KCNA2 SIX3 PGGHG BHLHE23 ANO2 ADCYAP1 LEF1 COBL TRABD2B ADORA2A LGI3 FOXD4L3 SFTPC KCNJ4 CCDC185 BHLHE22 CHRM3 DSC3 WRAP53 EIF4E1B AMBRA1 ARSG CBX6 ATP6V1C2 HECW1 FOXF1 DLGAP4 RBP7 NPHS1 GLIS1 KAZN FOXD4L6 MEGF11 IDUA GAL3ST2 NTRK3 POMT2 LRRTM1 SV2C NKD2 NRP2 CTNND2 PSMA1 DOK7 ATRNL1 BRINP2 EYA4 EBF1 ZIC5 SLC17A9 COL18A1 LZTS1 NEUROG2 KCNK4 LINC02210-CRHR1 EFNB3 TMEM266 PLPPR1 ZFR2 MCF2L PROKR1 HID1 VLDLR NKX1-2 CELF5 CBLN2 NTRK2 ROBO3 SLC47A1 CHRM4 GRIK3 PEX16 CDX2 ALKAL2 CNTN4 ST8SIA2 SLC6A1 WNT3A CDKN1C TUB

Column: mmc2.xlsx-GeneLists_149_GENEBINDING-415
Genes (333): RTEL1 ZNF365 EIF4A2 GAK COL19A1 TENM2 CCDC97 CAMK1G FAM20C CHD2 CISD2 KBTBD2 TMOD1 LMNA KCNJ6 HNRNPUL1 WWC1 MB21D2 ANKRD24 ROBO1 BAHCC1 TNFAIP3 PDE8A SLC28A3 ETV6 FLOT1 SDC4 MMP20 MRPL30 LIMS1 IQSEC2 NEDD9 BACH1 IDO2 NSFL1C TDO2 GNG2 NRCAM ZNF827 NAV2 POLA2 NSMCE2 MCOLN2 CRTAC1 CISD1 PEBP4 PLEKHG3 FGD6 CSDE1 TMEM50A OSBPL5 MYCBP2 BORCS5 SGPP2 PKM RSRP1 SIRPB2 RNASEK STYK1 CDC14A FAS TNF MAP4 EGF APOBEC3A_B ANKRD30BL PLCL2 PHC2 RAD51B SORBS2 CDKAL1 FMNL2 MYLK FAM167A RHOV SDK2 RASSF8 TNIP1 FAM13A CDC27 SMCO2 SBF2 UXS1 TRIM37 PLEC EHD1 TAF2 ABLIM2 TMEM132A NEURL3 BMAL2 THADA SELPLG VMP1 PBX3 IMMP2L ASB2 RSRC1 INO80C DAXX ARFRP1 ANTXR1 RHEX BIRC2 GNA12 RAB24 ITGB3 USP31 TSPAN19 TNFRSF6B RRAS TOX PACS1 SVIL KDM5A CCNG1 FSTL5 SCAF1 SFR1 NFKBIE WRAP53 PRELID1 ZNF688 SYTL3 TRIM46 MXD3 LRRIQ1 CNGB1 TBC1D10A SACK1F DIP2C CHST11 PSMB9 PIK3CD SHROOM2 PXDN UVRAG BIRC3 FOS ATP2C1 ADHFE1 SACS MMP25 GPBP1 NBPF19 STAT2 PLCB1 FBXO32 B3GNT7 TMEM51 CBFA2T2 SORCS1 RPS11 CHRNA4 CXCL1 TP53 NSD1 BMP5 FRS2 ALOX12 PRDX2 MAP6 TRAF3 RFC4 SDK1 NTRK2 PARP8 CHCHD6 HGSNAT GRM7 AMZ1 CDH13 C11orf68 CYP7B1 EXOC3 SMG1 TCOF1 TRIO YARS1 PARD3 RIPOR3 PACS2 GON4L TRIM16 KIAA1217 CRYL1 PSEN1 IKBKE IL23A RAB42 DST VDR MET ADGRL3 IL32 TBL1XR1 MEIG1 USP40 FAM151B LRRN3 ASB9 CUL2 USP49 NHSL3 TTLL4 PRMT1 C6orf89 TRAPPC3 FYB1 GMEB2 TMEM109 NFIB SLC9A4 NFKBIB SBNO2 ZP4 STX8 GJC1 CUL3 SLX4IP PBX4 CREB1 STRA6 ATG14 AGBL2 DGAT2 REPS2 MITD1 EZH2 STAT3 ITPR2 ZBTB22 NIPAL2 EGFR KAT6B BCL3 HDAC9 SLC9B1 THBS3 AK9 SLC9A9 ZNF678 DNER NBPF20 GASK1B NOX3 NFKBIA TNFRSF10C SETBP1 THBS4 HDGFL3 ATG7 CFAP91 NFKB2 NIBAN2 APOBEC3B GPR39 MAK MAST4 BCL2L12 DSCAML1 CASP10 GH1 COL27A1 RDH16 TAPBP ZFP91 ABLIM3 GHRHR LTA CHRNA7 SIRT2 PRDM11 MUC1 SORCS2 RHD JUNB MCF2L2 SLC9A7 ZNF608 TMEM14B ARHGEF28 OGDH KCNB2 LTB IDH3B TMEM14C RPL13A MAGOHB ABR PPM1H LPXN IL6ST ITGAM SLC39A11 ZC3H12A SPPL2A IER3 ZNF546 AGAP1 PAN2 TMEM45A BACC1 NRAS TRAF2 DAPP1 MAD1L1 HECTD4 NFE2L3 S1PR2 SRGAP2 RNF145 STPG4 DCLK2 NCK1 POLK SMG6 CDK6 CYLD KCNN1 ABHD2 TNS4 PATJ CCDC124 RMDN2 NOP56 CBX5 ZFP36L1 SORCS3 PAK5 ASAP1 WNT10A ACTA2

Column: mmc2.xlsx-GeneLists_149_GENEBINDING-788
Genes (655): KLHL32 VPS37C MMAB TRPV3 TYMP PHF24 SCN4B RIPOR3 MITD1 GALNT9 VEPH1 EPB41L2 SAA1 CA11 LRP1 NFKB2 LIF RBM17 ARHGEF37 KRTAP3-2 CDH13 TMEM184B APOBEC3A_B SIRPB2 NTRK2 CBX5 HES7 GPR39 RPS3 RNF167 PDZD2 ADAM9 TTC32 SETBP1 ARHGAP26 ALOX5AP STAT3 SCAF1 TRAK1 TRAF2 GOLGA7B CIB2 ACTN1 RARA XYLT1 ETS1 SLC15A1 SRF SLC9A4 PRKCD NAV2 ABTB2 SGCE OGDH KIF13B PITX1 CCL20 ZNF827 CXCL1 PRKCE BCL2L12 ABLIM1 PLCB1 PAN2 NADSYN1 AKR1B1 EPCAM DLX2 IL32 COX19 ABHD8 UVRAG WWC1 EGR1 PXDN GIGYF2 PIK3R3 PLAAT2 FBXO39 CCDC57 SHB NTSR1 GNG13 FURIN GNA15 LMOD1 GMPR DIAPH1 MUC1 PIK3R6 CCNG1 PABPC1 SORBS2 EGFR DENND2B MAP2K4 ARFRP1 KCNJ6 NCK2 ANPEP SUCLG1 TRERF1 ALOXE3 TMEM132A PSMA6 GDNF ASTN1 RARRES1 AIFM3 LCP1 EDAR PLA2G6 SFRP1 BDKRB1 GALNTL6 TRIP13 SCO2 PLEKHG3 ZNF639 CMTM3 SEM1 SCAP NKX3-2 IER5L RAB35 SLCO3A1 JUNB EZH2 ZNRF1 CEP112 ACOT2 CIMAP1B TDO2 BAHCC1 CD59 RBMXL1 ZC3H12A GRAMD1A THBS3 UPK1A BCL3 TTC27 ZNF644 NHSL2 RSPRY1 FXN TNFSF12-TNFSF13 AGBL2 KCTD11 DAPP1 STAP2 KCTD14 ABCA10 PRRT2 GRM8 CXCL2 INO80C ADARB1 SENP3 IRAK2 SPTBN1 NDUFAF4 ARHGAP31 CCDC85C AMZ1 SLC25A11 HLA-A DTX4 TNIP3 STRA6 COA5 GNA12 PIEZO1 INAVA MAN2C1 CCDC92 ZNF608 CAPZB GPBP1 MEIG1 POLA2 DDX60L SESN1 MOB3C SCARB1 CDC42 SLC30A7 TBX15 PDE6A ZNF221 NANOS3 NEDD4L C11orf68 AK9 NHSL3 UBTD2 KATNB1 QTMAN CDKAL1 NCAPH2 MPEG1 PSME3IP1 SHH B2M BCOR TTC22 CACHD1 SMG7 RAD51B SYT12 KDM5A SEMA6A MEIS1 IGF2BP3 ZCCHC7 MRPL34 CD276 RFX8 FOXP4 COL14A1 SMG6 PHLDB3 TTLL4 C20orf144 SKIDA1 SVIL FLII IDO2 ZMAT4 B4GALT5 CELF5 SLC35F6 CDK12 LMNTD1 CD83 PDLIM3 LARS2 EXOC3 YARS1 XYLB PDZK1IP1 GJD3 TET2 CCDC124 TMEM95 IL4I1 BORCS5 CPAMD8 SDC4 REL LMNA CEMIP2 TRNAU1AP PAK4 YTHDF3 HNRNPA1 TNIP1 TAF4B GLIS3 PTPN3 ATP8A2 FBLN2 PALM2AKAP2 MAK PNKD CKAP4 DOCK4 KCNN1 ZC2HC1C SLC1A2 NBPF20 C6orf62 COL27A1 NSFL1C KMT2E MAZ PFN1 ANKRD33B PI4KB NRCAM BNIP1 SYNPO PMAIP1 PLPP4 IRF1 AGAP1 TNFSF12 GRM7 NIPAL2 C1orf105 ACYP1 PATJ SOD2 PELI3 NFKBIE EEF1A2 SIRT2 PSMB9 CTNND1 MAP3K5 AP1S2 SNAPC4 EML2 CDKL1 PTPRG PIK3R1 PPARGC1B MUC22 NBPF19 ADGRL3 CREB1 NFKBIA CTSC ELMO1 CCDC107 EFEMP2 C8orf34 KYAT3 SQSTM1 RTEL1 HIVEP1 DLGAP1 PEX7 TMEM45A TNFSF13 BMERB1 ARHGEF39 METTL21A ABLIM2 PRPF40B CXCL3 VMP1 IRF2 CD209 RAB31 SYTL3 SLC39A14 POGLUT1 MVK PEX14 THBS1 MAST4 NUDT4 NOX3 SDK1 CCND1 DPP3 KCNIP4 KSR1 METTL6 EXT2 XPO6 CDC27 FGD6 ATXN1 ME3 MAP2K3 MAD1L1 SLX4IP NUDT4B IL23A ABLIM3 APLF TYW1B MYCBP2 ITGAM BIRC3 MESP2 USP32 ARF3 NECAB3 ZDHHC14 NFATC1 LASP1 PTK2 BRD9 NEDD9 P4HA1 PIK3CD ASAP1 NAA80 RANGAP1 TNIK STAT2 NEURL3 HDGFL3 NDE1 WNT10B HYAL1 MIEF2 BMP5 PDE8A MEN1 ARHGEF28 ARID1A CCNL1 RAB42 F2RL1 CNOT12 HIVEP2 CKM HYAL3 TDRD10 TAF12 NR4A1 TNFAIP3 SLC5A1 CISD1 TNC MTMR14 CLEC1A FBXO48 CHST15 CTSS DDA1 RRAS ASB18 OPTN C3 TMEM109 FFAR2 ASB2 SBF2 ZC3H12C SMARCC2 ZNF664-RFLNA P3R3URF-PIK3R3 FBXO21 ZNF3 TP53 ENTR1 TGFBR3 BCAT1 METTL13 RANBP10 TRIM46 WRAP53 IGF2 SLMAP CREB5 B3GNT7 KANSL1L ACOX2 SAXO1 TNFRSF6B TMEM217 OXLD1 FTH1 ERI3 AUH MMP25 CEMIP DIPK1A SLC66A1 RELB GNG2 POLR1C SPATA16 TGM4 FTHL17 IKBKE RAPGEF3 PRDX2 TMOD1 CACNA1S ABR COL15A1 DACH2 EXTL2 ILK RAB38 CCDC3 CHTF18 LFNG FLNA NBAS TRPM8 ALAS1 PDGFC EPN2 DNER MPND ATG16L2 HMGXB4 ADAM12 STX8 THSD7A SRGAP2 ZNF664 CREBRF RPS6KA2 PTX3 GH1 AHNAK NOD2 HECTD4 NAP1L1 IRF6 GADD45B PVR ANXA6 GIT2 CRTAC1 EEF1A1 NDUFC2-KCTD14 DRC9 GASK1B TRAF1 COLEC10 NMNAT2 WDPCP SLC9A7 TYW1 SLC9A9 EPCIP TSPAN1 ADD1 PAMR1 UNC50 ROBO1 RRP8 SATB2 KCNA2 VRK1 SAA2-SAA4 AOAH SIRT4 HDGF STRBP AGBL5 ERC2 MYO1C MRPL30 ZBTB10 MTHFD2L FNDC5 ERI1 BMAL2 KDM5C S100PBP ABHD2 SLC22A2 MARF1 GATAD2B LARP1B MORC1 ACTL10 MAP4K2 SLCO1A2 PRRX2 ITPR1 ARL1 OPN3 CASP10 CCDC88C USP40 LDHB FRMD6 ARHGAP42 SORCS1 SAA2 PTPRR ACAP1 DNAH2 TM9SF4 APOBEC3B HCAR3 INS-IGF2 FAM13A BHLHE40 DUS1L EXOC6B CNGB1 EHBP1 TM4SF1 ZNF688 CELF1 P2RX7 EXT1 FAM111A IAPP GRHL2 TRAPPC3 LAMP3 NFKBIB AMMECR1 RWDD2A SCNN1G FSTL5 NCOA2 PARD3 IER5 C6orf89 PI3 CDH22 SNCAIP DUSP8 MRPS9 ARHGAP24 POU2F2 SIN3A TRIM16 EGLN1 RCOR3 SNX29 YIPF3 SLC7A6 POMT2 FJX1 PDE7A HMCN1 RSRC1 SYCP2L TRIM37 COBLL1 SLC28A1 LRP4 STAU2 FYB1 DDX39A MAFF SUSD6 ARMH1 SPAM1 SORCS3 TNFSF8 CFAP91 STK38L CCDC137 PTPN2 BIRC2 TMEM51 HPCAL1 SV2C RASSF3 KCNN3 IMMP2L ARHGAP17 DOCK9 PTPRK MARVELD1 PARP8 HDAC9 PAGR1 EHF PRORP TMEM163 APBB2 LSS PRMT1 NLN PIGV INO80 GSTP1 PLCL2

Column: mmc2.xlsx-GeneLists_149_PROMOTER-970
Genes (773): KCNJ5 NKD2 EMX2 TGFBR3L TPSD1 CNPY1 LRRC26 FGF9 PDE4A SLC18A2 TPBGL CYS1 PDX1 CDK5R2 KCNK15 EFNA3 FOXL2NB LBH PNMA2 BHLHE23 AFF2 SLC16A6 FAM181B NXPH4 ST6GAL2 FOXD4 ZDHHC11B GSX2 PRAC1 ARMH4 SLC60A1 CACNG2 MSX1 EPHB3 GPC4 WNT6 POU3F2 SCARF2 NFKBIE GSE1 MACF1 KRTAP10-6 PDGFA FOXI3 BLACAT1 CXXC5 SYPL2 CACNA1C CASKIN1 IGF2BP3 DBN1 KCNH3 CDC42EP5 BCL11A TTLL6 EGR2 LGR5 CBX8 SLIT1 SPOCK2 NHLH2 HUNK NAV1 LRRTM1 CDO1 NPAS3 HTRA3 RNF157 PSMA1 SNX22 LINGO1 PROX1 EBF1 ZBTB16 GABBR2 DACT3 FOXD4L6 CASZ1 SLC38A8 KCNQ3 TTF1 FOXF1 GPR12 RPS6KA2 ADAMTS14 DLGAP4 PPM1E PROM1 SATB1 ATP1B2 KCNA7 HMX2 TEAD2 PAX2 PANK4 PSD2 CXCR4 HMX3 GDF6 GOLGA6L9 B4GALNT4 MERTK SCGB3A1 IGFBP3 ILDR2 PARD6G DAB1 PAQR5 EPOP GBX1 PDZD4 SMIM24 LYPD1 NEURL1 TP73 BARX2 ASRGL1 FEV SYNDIG1L COL9A3 NEURL1B DGKG MUC1 CRLF1 PKDCC CBS TMEM266 RRAD AMER3 SLC26A1 RASGRP2 OPRL1 ABR GGTA1 CBX4 TMEM59L DHH SFRP2 GRM8 SAMD11 NAT16 PRSS56 WSCD1 SPON1 WRAP73 PAX5 GJA3 FGFR1 SNAPC2 EVL HVCN1 SOX14 GRIK3 SV2C HOXB9 RTN4RL2 ENTREP2 TMOD1 DNAJC22 MAPK8IP2 C3orf70 ZNF521 FLT1 GALNT16 VSX2 HOXB4 ZNF423 ADCYAP1 PLXDC2 CYP26A1 TNFRSF18 ENTREP1 PRTN3 ALOX5 PTPN21 COBL POU3F1 SALL4 CBX2 CRHR1 VSNL1 CNTN4 PRRX2 DLL1 APCDD1 CPLX1 BEGAIN SLC8A3 DIRAS1 NRN1 COMMD3-BMI1 BATF3 GH1 MKX GRIN2C ASXL3 DUSP9 WNT3A APCDD1L SLC6A20 SYT7 PLEKHD1 IKZF1 TBX1 GCGR FGFR3 DOCK8 BMP7 RBPMS2 KCNK12 GLUL PTH2 ERG CMTM8 WDR86 PCSK5 UNC5A IGSF21 GFRA1 CYP26B1 ZBTB7C FGF19 ZFPM1 EYA4 LRRC10B BICDL2 MATK UNCX DSCAML1 SCNN1G LOC102723996 MN1 OPRD1 MEIS3 RPS6KC1 KDELR1 NKAIN2 ICOSLG A4GALT ATP8A2 KCNK4 TMEM210 HECW1 WNT4 HOXB5 HIC1 PLAG1 RGS19 JPH3 MYRF RIMS4 VWA5B2 EXOC3L4 ZIC5 HOXB13 MYRIP MAF RAI2 SMO ZFYVE28 IGFBP2 SP9 ALOX15 ADAMTSL2 HOXB7 FARP1 GRTP1 CREB3L1 OLIG1 LMX1B TAMALIN BHLHE22 CCDC185 EGR3 HOXB6 MYOM2 RAB6C NKX2-1 CPZ NTN1 COL18A1 EFNB3 TSPEAR PIK3CD CR2 ADRA1D BMP6 SLC29A4 SNCB THPO WNT1 CKB CADM1 MAPT CDH23 ATP8B2 ESAM EEF1A2 PREX1 VSTM2A ANO2 GARIN5A LGI3 RBP7 LHX6 ALX4 MGAT3 MAPK4 STXBP6 SLC15A1 REEP1 MYOCD DKKL1 ARHGEF7 PDGFRA SAMD14 FIBCD1 AGAP2 NGFR LHX5 NTRK3 LPL ADORA2A CNTNAP3B LRFN5 SBSPON BACH2 INHBB DPH1 NKX2-5 LDLRAD4 UNC5B TMEM200C NPPB CRACR2B CELF5 KCNJ4 RTN4RL1 FOXO6 FGF3 DPYSL5 GJB6 CELF4 KCNMA1 PVALB KLF14 SOX8 EBF4 SLC48A1 SEC14L5 PRKAA2 GFRA2 GAS2 VAX1 COL2A1 PGBD5 OTOP3 TRANK1 FOXL2 HCK WNT11 NPTX1 PAX6 ZNF503 NEUROD1 FLT4 TPPP KCNH2 HCN4 SPTB METRNL NKAIN1 HAND2 ZNF467 SHISA8 RNF182 SPNS2 AMPH RNF144A FSCN2 MEGF11 TRABD2B NEUROG1 LRP4 LEF1 TFAP2E NRCAM NRP2 CITED1 PROKR1 SOX3 APC2 CMPK2 ZIC2 FOXA3 HELT LRRC32 EMC10 AMER2 C2CD4C RFX4 TRAF5 ID2 BRINP2 SGCZ SRPK2 TPSG1 PGGHG GNAO1 SVEP1 MYCN PAK1 PLPPR1 TNFRSF13C COL27A1 RNF152 CNR1 KISS1R XKR4 ARNT2 CDX2 HES5 SEMA5B MROH5 LRRC73 CHRND TUBB4A AXIN2 CBFA2T3 EPHA7 PRR35 PABPN1L LRP2 CD1D BMPER KANK4 ALKAL2 VLDLR BARHL1 ADAMTS1 HOXB2 KCNK13 PRKAG2 SLC30A2 CUX2 FMN2 TMEM121B NTSR1 IGDCC3 POU3F3 GDF1 NLRP6 HS6ST3 FOXD4L1 GSC FOXA2 PRDM12 FAM78B PIP5K1B TDRD10 MDGA2 ONECUT3 SORBS3 B4GALNT3 RAD21L1 RASSF5 MINAR1 SOX18 SORL1 NOL4L CCND2 ELOVL2 NTNG2 MAD2L2 MPPED2 NOTUM ACAN CFAP99 CRABP1 PDE5A IGFBP5 VAT1L CHRM4 SKIL BMI1 DOK7 INSM1 CALY HAND1 CACNA1G ESPN ARID3C CBX6 KLRG2 LGI2 CHST1 IL17RB LHX2 PLXND1 SYMPK COL15A1 PELI2 SYT6 CEBPA GADD45G KCNK10 MAN1C1 EFNA2 HNF1B SFTPC SLC24A4 LCN10 PEX16 PDE3B EIF4E1B KIRREL2 CDH6 FAM43A NES SLC43A1 CBLN2 SLC47A1 CERS1 BARX1 ADAMTS7 PLEKHA7 PTCHD1 TP53I11 ZFPM2 EPB41L3 CDC27 PIANP PRAC2 ISM2 FOXN4 RAX DLL4 PKNOX2 NELL1 NEUROD2 CATSPERZ NSG1 RTN1 TMEM178B SLC1A2 ZBTB7A BCAN CDH4 LBX1 SFRP5 CDH22 FGFR2 RAB15 CHDH NPHS1 FAM78A ZBTB10 GRIN2D ARX DIPK1C LRP3 FGF18 SV2B IQSEC2 GRIN3B GAREM2 TMEM163 ADCY5 NEUROG3 R3HDM4 FOXB1 GABRD INSYN1 FOXD4L3 SLC32A1 TMEM121 SMIM32 FSTL4 DLGAP1 DLGAP3 RBM20 DSC3 PPARGC1A SOX21 ADAMTS8 HOXB3 LZTS1 CDHR1 NOTO CTXND1 OTX1 ST8SIA2 EBF2 ADGRL1 TMEM74B TTLL9 FOXB2 CACNB4 ISLR2 MDK TESC OVOL1 ELANE PDE10A ROBO3 DRAXIN CNTN2 MED31 C17orf100 CGNL1 SIX3 CCDC177 WNK2 TUBB2B WNT7A RGMA LMF1 PDE9A PPP2R2C STUM KCNN1 PLXNA4 EYA2 GATA5 RUNX1T1 MCF2L IGF2BP1 HES3 NPAS1 JAG2 MYT1 IQUB TCHH SMAD6 AIF1L DEGS2 ZSWIM5 TMEM151B CACNG4 HOXB8 KCNN2 EMX1 GRB10 ELMO1 CACNA2D2 FEZF1 DLX3 GNAL TCF7L1 KCND3 MACROH2A2 LAMA1 LRRFIP1 HES2 MISP3 ATOH8 MAEL SLC6A1 LMO1 C11orf96 SESN3 NKAIN4 MYO3A ALDH1A3 CHCHD7 ITGA11 CFAP77 PCDH1 COLEC12 GFY TAL1 GAL RSPO1 MMP25 SYK C14orf180 LKAAEAR1 GDF7 MLXIPL DPYSL2 COMP TRIM67 KIF1A CHD5 NKX1-2 SLC24A3 GLIS1 LHX4 P3H3 BAHCC1 DENND2A EMILIN2 IHH SOX2 DUSP8 EPB41L4A PGR ATRNL1 CHRD PHF21B FBXL16 SLC9A3 B4GALNT2 FAM131B C1QTNF4 CHRM3 ACSS1 HRH3 NCAM1 EDA FOXC1 SEMA6A ATP8B1 CADM4 NEO1 COMMD3 ANKRD63 FAM120B GJB2 SSTR2 NALF1 FAM43B AQP5 KCNQ2 NEUROG2 DUSP15 IRX4 RNF220 C1QL2 NGB GPR162 SUSD4 SHE DAPK1 RRAGD BMERB1 CDH8 EGR4 RASGRF1 MECOM MSI1 SHH FNDC5 FOXP2 PRRT4 FGF8 CDKN1C MNX1 TRPM5 LAD1 EBF3 ATP6V1C2 ACHE ZNF623 RHBDL3 GATA3 SCRT1 ROBO2 WSCD2 HID1 PTH1R NPW AQP10 EN2 LARGE2 MAFA NDRG4 NTRK2 ADAMTS5 KCNB1 FLRT2 PRTG KIF26B
